Paper: PMC7762657
Source: Rummagene, which extracts columns of genes from supplementary tables. Genes are given as human symbols even where the study used another organism, and not in the table's order.

Column: 9210304.f1.xlsx-Table_S2-Unnamed_3
Caption: Table S1: the ADME parameters of the identified components of FAS and their chemical structures; Table S2: the predicted binding proteins and gene symbols of eight selected bioactive components of FAS; Table S3a: the genes of IC-associated diseases obtained from GenCards database; Table S3b: the genes of IC-associated diseases obtained from OMIM database; Table S4: key information of the common genes obtained by intersecting the genes of component binding proteins and IC-associated diseases; Table S5: the topological features of all nodes in the IC targets' PPI network constructed by string website; Table S6: the GO molecular function enrichment analysis for selected targets; Table S7. the KEGG pathway enrichment analysis for selected targets; Table S8: the KEGG pathways and all related diseases  Click here for additional data file
Genes (248): PLG, MAPK8, NPL, MMP9, ETS1, PRKCA, FOS, HSPB1, E2F1, APP, HSF1, CTSD, SKP1, MUS81, ADH1B, GSTM2, HIF1A, PTGER3, MMP3, DUOX2, IFNB1, BCKDHA, MMP2, TOP1, BCL2L1, LRP1, AKR1C3, ZEB2, GOT1, ADRA1A, BAX, NOS3, HCK, CYP3A4, LYZ, GLIPR2, CASP3, EDN3, TP63, SLC6A2, CYP1A2, RUNX2, CASP7, COL1A1, DIO1, SCN5A, E2F2, CD40LG, CYCS, HBA2, PPP3CA, GJA1, CCL2, BCL2, RELA, PSMD3, NCF1, CACNB4, LIF, SELE, NMRK1, MPO, PRKCB, VPS4B, ABCG2, NR1I2, IFNG, SDHA, AHR, CASP8, LYN, CLDN4, AOC3, CHUK, HIBCH, IRF1, ESR1, PLAU, GABRA1, PARP1, NFKB1, COL3A1, CCNE1, SPON1, CAT, BIRC5, HAS2, INSR, PLAT, APOA1, MMP1, TOP2A, MYC, CAV1, TAT, AR, STARD5, ADRB2, MSH2, TYR, PPARG, EGFR, NUB1, AKT1, MDH1, ERBB3, PRKD2, POR, ALOX5, NCBP1, CHRM2, PPARD, VEGFA, FTMT, CYP1A1, PTGIS, SI, ADRA1B, MGAM, F7, IL4, FABP2, PCOLCE, DCAF5, EIF6, CCND1, IKBKB, GUSB, CUL5, CYP1B1, RASA1, PRSS1, RBP4, NPEPPS, CXCL8, SLPI, NCOA2, AKR1B1, IL1B, MRI1, NFKBIA, USP19, AHSA1, PON1, NUF2, RAF1, AKR1C1, STAT1, SLC6A3, MCL1, FLNB, ACTR3, SERPINE1, REPS1, CXCL2, TREH, IL2, IRGM, PPARA, TCN2, HMOX1, PMP2, GSTP1, MAOA, IL6, CXCL10, TCEA3, SEC23A, ADH1C, NMT1, NR1I3, RUNX1T1, NFE2L2, ACTA1, ODC1, FCGRT, PRPS1, TNFSF15, SNTA1, ARL2BP, MET, TERF1, MAPK1, IGF1R, FBP1, HSP90AB1, LCT, RB1, PTGES, CXCL11, ACHE, PCMT1, HEY1, CTRB1, CDKN1A, HK2, ADCY2, SYNCRIP, CHEK2, PRSS3, EGF, ADPGK, SOD1, NOS2, CCNB1, ICAM1, HDAC7, JUN, MDM2, KCNH2, CSDE1, SULT1E1, CHRM1, ADRA2C, VDR, IGFBP3, CRP, ELK1, ALK, ACP3, MAOB, ACVR2B, GRIA2, IL1A, IL10, F3, TPO, GSTM1, RASSF1, SOCS3, ADH1A, SPP1, IGF2, VCAM1, SLC2A4, ALOX12, PCNA, CASP9, PGR, PTGS2, RXRA, ERBB2, ACACA, VAV3, PTGS1, NQO1, FASN, THBD

Column: 9210304.f1.xlsx-Table_S3a-Table_S3a_The_genes_of_IC-associated_diseases_obtained_from_GenCards_database
Genes (591): MUC2, SAA1, PTPRC, PSTPIP1, IL18, CD244, EWSR1, GNAS, F2, CASR, ERAP1, NFE2L2, IL12B, NLRP12, HLA-G, PAX3, MTHFR, FOXP3, CRHR1, STAT1, GHRL, CARD9, DGAT1, PIK3CA, CCL20, BMP2, SLC26A3, CRHR2, CDKN2C, PPOX, HFE, APC, IL5, PTPN2, GZMB, EGF, IRF1, CD36, CXCR2, EPO, KNG1, PTGER4, MMP9, GSTM1, CXCL9, THBD, BRAF, SH2D1A, TERT, IL7R, IFNAR2, SLC37A4, NR3C1, SNCA, GPR35, CRH, GSTT1, NOS2, STAR, FECH, CALR, JUN, CLDN2, CD209, ADAMTS13, SMAD3, TGFB1, IL1B, TPH1, SI, TLR2, INS, IGFBP3, NLRC4, PTPN11, HTR3E, REG4, GUCY2C, CCR9, NDUFA13, PALLD, GPIHBP1, TNFRSF25, REN, LGALS3, IKZF1, DLG5, IL2RB, MUC1, SLC6A4, RIPK1, CD226, SPINK1, CEACAM5, NTS, TACR1, PTEN, WIPF1, FUT2, MEFV, POLG, VHL, AXIN2, TRPV1, C1S, RTEL1, CXCR3, HOXA13, SPINT2, TF, TLR9, SYP, BIRC3, F13A1, IDH1, NOD1, MRAP, SLC15A1, IL26, TP53, ITGAE, CXCL10, NOS3, VEGFA, CCL11, CHGB, DDIT3, MAPK8, C12orf60, IL12A, TPMT, IFNGR2, ADA, SLC17A5, IL21, MPO, APOB, PRSS2, IL1R1, NPY, SKIC2, HLA-DRA, NR1H4, KRT19, IRF5, NEUROG3, CASP3, CD6, KRT18, HBB, MET, PTPN22, LACC1, NFKB1, HEXB, ALDOB, IGF2, EGFR, CPOX, TTC7A, NCF4, TGFBR2, ALAD, AGT, F12, TFF1, IL22, HLA-DPB1, CALCA, SERPING1, DEFB1, TAC1, HPS4, REG3A, SDHB, SDHD, MASP2, SLC40A1, HLA-DPA1, XDH, ITPA, SMUG1, CCL5, CDKN1A, ITGA4, MUC4, AURKA, ELANE, LCT, F5, FGFR1, IL16, WAS, SH2B3, TREM1, MICA, CASP9, HLA-DRB1, IL2, SMAD4, MUC5AC, CEP43, REL, KIT, HP, SNAI1, ALOX5, PLCG2, CD14, WNT2B, IFNA2, TNFAIP3, CD55, PLA2G2A, IL3, CTLA4, IL23R, PHOX2B, VWF, MADCAM1, MST1, CD5, SOCS1, MYO5B, SLC22A5, IRGM, IL10RB, SERPINC1, HMOX1, CDC42, CFB, GFRA1, IL18RAP, EDN3, SRC, CDH1, SLC12A3, BAX, TYMP, PLAU, RUNX3, LRBA, DDX53, MLH3, IFNGR1, GCG, JAK3, CD40LG, METTL9, ADAM17, MYO9B, ALK, MMP7, TNFRSF8, LTA, CCK, KRT7, CTSG, TSLP, GHSR, TET2, IL2RA, MCC, OPLAH, ABCB1, CTRC, LTF, MUC3A, FGFR2, HTR7, NRTN, NGF, SKIC3, AKT1, POLA1, HLA-DQA2, IL19, SDHC, TOLLIP, TIMP1, TSC1, ERBB2, STAT6, CCL17, FYN, IL12RB2, FASLG, IL6, CXCL5, IL23A, AXIN1, PTGS1, TLR5, IL11, HPS1, EDNRB, ENO2, TNF, MLN, PRSS1, CHGA, TLR4, CFH, MME, ACTG2, MEN1, ADIPOQ, F3, IL24, B2M, TSC2, CD2, TFRC, NCAM1, ICAM3, MLKL, BRCA2, AFP, KIF21B, MCM6, PMS2, WT1, MAP3K7, UCN, PDGFRL, SELL, CRP, ATM, MYH11, BTK, MSH6, RNASE3, TREH, NME1, ATP7B, KRT8, XBP1, NRAS, MLYCD, ZAP70, FABP2, CHI3L1, CDKAL1, AP3B1, CCL3, SLC22A4, IL27, APOA1, IL4, CXCL1, F2RL1, BCL10, DEFA5, HLA-A, TNFSF15, NR5A2, TYK2, ATP8B1, SCG2, RET, IGSF6, IDO1, KDR, DCC, AIRE, POMC, CXCL2, HAMP, SERPINE1, MAPK1, TLR3, HLA-B, IFNB1, CX3CL1, MSH2, HLA-C, SLC5A1, VDR, IGF1, CCL2, FOS, STAT3, MVK, CTSB, IL18BP, MDH2, VIP, TNFRSF1B, FGF2, NOX1, ABCB4, NR1I2, HOGA1, KIF1B, HSPA1L, HGF, IL17F, LCN2, ANXA5, NAT2, ITGAL, SLC9A3, CD44, MT-CO2, CDX2, SELE, DAXX, PTGS2, MYC, HNF4A, CD163, STAT4, CAT, ANTXR2, GGT1, PALB2, SP140, CD79A, CCR5, DTNBP1, MYD88, TMPRSS15, SLAMF1, EPCAM, MBL2, SERPINA1, NLRP3, HRAS, SCT, HMGB1, IL1RAPL2, GPC3, KLRK1, NPSR1, XIAP, ESR1, ALB, INAVA, WWOX, TNFRSF1A, RPS6KB1, BMPR1A, JAK2, TCF4, MT-CO1, LYZ, IL17A, ACE, SOCS3, GAST, HLA-DQA1, GSTP1, CDC73, ATP12A, SDHA, SELP, HIF1A, NOS1, HTR3A, ABCC2, BGLAP, HMBS, IL10RA, FCGR2A, LPL, TBX21, CEACAM6, FHIT, KRAS, CD40, CASP8, TGFA, ATRX, ALPP, IFNG, ENO1, TFF3, ICAM1, DPP4, GDNF, IL6R, CCKBR, IL12RB1, SOX10, GPBAR1, C4B, CHEK2, CARMIL2, IL18R1, CD19, CTNNB1, PRTN3, CDKN2A, S100A12, SMAD7, TGFBR1, IL1A, LEP, UGT1A1, IL4R, CCR3, CCND1, IFNA1, IL1RN, PTH, TJP1, TFF2, SMAD2, MIF, TEF, BTNL2, PPARG, GPT, IL9, SLC10A2, NOD2, TOP1, DEFB4A, FCGR3B, CDKN1B, MLH1, MGMT, BRCA1, SEPSECS, IL21R, BCL2, IGF1R, EDN1, PYY, STXBP2, S100A8, HSPA2, CXCL8, MYLK, KRT20, MAPK3, RELA, MMP14, MAPK14, ATP4A, C3, IL15, COG6, CFTR, UBAC2, MUC6, MMP1, EBI3, UBE4A, AREG, CSF2, TNFRSF11B, ATG16L1, HTR4, MMP3, SEMA3D, FGF7, GPX1, IL13, AGR2, FUS, FAS, IL10, VCAM1, MUTYH, DNMT3B, MICB, OCLN, APOH, CIITA, S100A9, MMP2, RHOA, SPP1, CDKN2B, HLA-DQB1, NKX2-3, BPI, SST, RETN, STK11, CASP1, SLC11A1, RORC, ODC1, DMBT1, RIPK2, CCR6, DUOX2, FGFR3, EPX

Column: 9210304.f1.xlsx-Table_S4-Table_S4_Key_information_of_the_common_genes_obtained_by_intersecting_the_genes_of_component_binding_proteins_and_IC-associated_diseases
Genes (89): PRKCA, MAPK1, PRSS1, SERPINE1, ESR1, CXCL2, PPARG, IRF1, NOS3, HMOX1, CXCL8, MMP1, CASP8, ALK, MMP9, FOS, NOS2, IL2, MPO, APOA1, CCND1, IL6, HIF1A, IRGM, PTGS1, ERBB2, BAX, IFNG, VDR, CXCL10, MGAM, MMP3, GSTP1, LYZ, EGFR, SPP1, IGFBP3, ODC1, STAT1, NFE2L2, CAT, AKT1, MSH2, F3, EDN3, DUOX2, CDKN1A, THBD, CASP9, CHEK2, MAPK8, IGF2, PTGS2, BCL2, FABP2, SELE, IL4, TOP1, ADCY2, TNFSF15, NR1I2, ALOX5, VEGFA, EGF, VCAM1, TREH, SOCS3, RELA, MET, ICAM1, CASP3, PRKCB, CCL2, MMP2, NFKB1, MYC, SI, GSTM1, IL1A, SDHA, CRP, CD40LG, IFNB1, LCT, IGF1R, IL10, IL1B, PLAU, JUN

Column: 9210304.f1.xlsx-Table_S4-Unnamed_9
Genes (68): LYZ, HMOX1, F3, ODC1, IFNB1, SERPINE1, CCL2, MMP2, GSTM1, SI, MET, EDN3, TREH, IFNG, VDR, FABP2, ESR1, HIF1A, VCAM1, SDHA, NR1I2, ICAM1, SELE, NOS2, MAPK8, RELA, CCND1, IRF1, PLAU, STAT1, MPO, MYC, IL10, PRSS1, TOP1, IL1B, CD40LG, PPARG, IL4, NFKB1, MSH2, SOCS3, IL6, JUN, NOS3, MAPK1, GSTP1, ADCY2, NFE2L2, LCT, PTGS1, IL1A, TNFSF15, MMP1, IL2, EGF, MMP3, SPP1, IGF2, PRKCB, PTGS2, PRKCA, THBD, IGF1R, IGFBP3, CAT, MMP9, BAX

Column: 9210304.f1.xlsx-Table_S5-Table_S5_The_topological_features_of_all_nodes_in_the_IC_targets_PPI_network_constructed_by_string_website
Genes (75): IGFBP3, PTGS2, PTGS1, ESR1, TOP1, BCL2, EGF, GSTP1, CHEK2, MMP2, HIF1A, ALOX5, NOS2, IFNB1, IL6, CCL2, NFE2L2, JUN, LYZ, VEGFA, MMP3, CCND1, PRKCA, CXCL2, IL10, SOCS3, MAPK8, PPARG, SI, IGF1R, IFNG, IGF2, RELA, ADCY2, MGAM, MMP1, APOA1, MET, VCAM1, MYC, PLAU, AKT1, DUOX2, CXCL8, IL1A, PRSS1, THBD, NOS3, CRP, ERBB2, IL1B, CASP9, F3, EGFR, MPO, HMOX1, STAT1, CASP3, CDKN1A, SPP1, CD40LG, SERPINE1, NFKB1, IL2, IRF1, CASP8, SELE, ICAM1, IL4, LCT, CXCL10, PRKCB, FOS, MMP9, CAT

Column: 9210304.f1.xlsx-Table_S5-Unnamed_1
Genes (76): CASP9, IL1A, CRP, IL4, GSTM1, JUN, MMP9, ADCY2, CASP8, ESR1, MAPK8, ICAM1, PRKCB, BCL2, PLAU, IGF1R, BAX, SERPINE1, CXCL8, VCAM1, APOA1, MSH2, STAT1, FOS, IL1B, IGFBP3, MMP3, SELE, MAPK1, MET, LCT, CCL2, IFNB1, CAT, TOP1, NOS2, VEGFA, IFNG, EGFR, PRSS1, SPP1, PTGS1, F3, IGF2, THBD, HIF1A, MMP2, MMP1, IRF1, MPO, NOS3, ERBB2, SOCS3, CDKN1A, IL2, SI, CXCL10, CCND1, ALK, HMOX1, CD40LG, TREH, EGF, NFKB1, CHEK2, IL6, RELA, ODC1, CASP3, IL10, PTGS2, NFE2L2, AKT1, PPARG, ALOX5, LYZ

Column: ECAM2020-9210304.nxml--Protein_name
Caption: strength of a target-compound complex was evaluated with a docking score. As shown in **Table 4**  The docking scores obtained by SystemsDock for the binding interactions between target proteins and key compoundsSTAT1IL1AIL10ADCY2CCL2IL6IFNGIL2SIIL1BCD40LGAKT1PRKCBPRKCAIL4PRSS1
Genes (16): IL6, AKT1, IL1B, PRKCA, PRKCB, IL2, CD40LG, ADCY2, STAT1, IL4, IL1A, SI, CCL2, PRSS1, IL10, IFNG
